Source: Rummagene, which extracts columns of genes from supplementary tables. Genes are given as human symbols even where the study used another organism, and not in the table's order.

Genes (14): CACNG6, BTF3, C8G, BRCC3, PRKAR1A, SLC2A1, ANXA4, PPP3CB, CLIC1, RANBP3, NAPA, DSC1, CORO1A, CDS2
Column: fnagi-16-1486762.nxml-Table_2-Gene_abbreviation

Paper: PMC11615480
